Paper: PMC6657090
Gene lists read by software from the paper's tables and supplementary files (Rummagene). Names were converted to human gene symbols, whatever the organism studied; row order is not kept.

Column: 13073_2019_656_MOESM3_ESM.xlsx-Table_S1-Unnamed_12
Caption: the experimental validation of the accuracy imputation, we selected 11 deletion candidates (Additional file **3**)  Table S1. List of eQTL causal intermediate-sized deletions chosen for PCR validation, and the results of the PCR validation using 30 1000 Genomes JPT samples. Table S2. Annotation of regulatory features and predicted chromatin states for identified intermediate-sized deletions. Table S3. List of highconfidence intermediate-sized deletions after detection and filtering. Table S4. Results of enrichment analysis for annotated overall regulatory features. Table S5. Results of enrichment analysis for annotated GM12878 cell line-specific regulatory features. Table S6. Results of enrichment analysis of annotated regulatory features comparing causal intermediate-sized deletions that increased gene expression levels against those with decreased gene expression levels. Table S7. Results of enrichment analysis for deletion candidates overlapping Alu transposons. Table S8. Results of enrichment analysis for phylogenetic status of causal and non-causal deletions, as well as for deletions the overlap Alu transposons. (XLSX 5262 kb)
Genes (10): ANKRD13C BICD1 CNTRL ESCO2 GSDMD MCM3AP MEF2C NIBAN2 RAB3IP TMEM156

Column: 13073_2019_656_MOESM3_ESM.xlsx-Table_S1-Unnamed_20
Genes (10): BICD1 GSDMD MEF2C MYRFL NIBAN2 PBK RAB14 RAB15 TMEM156 YBEY

Column: 13073_2019_656_MOESM3_ESM.xlsx-Table_S2-Unnamed_5
Genes (1354): AAGAB ABCA1 ABCA6 ABCA7 ABCB5 ABCC9 ABCD2 ABI3BP ABLIM2 ABTB2 ACAD11 ACOT11 ACOX3 ACOXL ACSL3 ACSL5 ACSM3 ACTA1 ACTR3C ACVR1B ACYP1 ADAM10 ADAM28 ADAMTS12 ADAMTS3 ADAMTS7 ADAMTSL1 ADARB1 ADARB2 ADCY1 ADCY10 ADCY5 ADGB ADGRA3 ADGRB3 ADGRE3 ADGRL3 ADGRL4 ADH1C ADK AFAP1L1 AFAP1L2 AFF1 AFF4 AFG2A AGBL1 AGBL4 AGFG1 AGPAT4 AGPAT5 AHCTF1 AHI1 AJAP1 AKAP13 AKR1C3 AKR1E2 ALB ALDH1A2 ALDH1A3 ALDH1L1 ALDH2 ALDH3A2 ALG14 ALK ALOX5 ALPK2 ALPK3 AMDHD1 AMPH ANGPT1 ANK2 ANKFN1 ANKRD12 ANKRD13C ANKRD18B ANKRD27 ANKRD28 ANKRD30B ANKRD40 ANKRD46 ANKS1B ANO1 ANO3 ANO4 ANP32B ANXA11 AOPEP AP3B1 APBB1IP APBB2 APOBEC3A_B APP AQP7 ARB2A ARHGAP15 ARHGAP19 ARHGAP21 ARHGAP25 ARHGAP31 ARHGEF3 ARHGEF7 ARID5B ARL15 ARSB ASAP1 ASIC2 ASNS ASTN2 ASXL3 ATAD5 ATF7IP2 ATG7 ATP10A ATP10B ATP13A4 ATP2B2 ATP2B4 ATP5F1A ATP6V0E1 ATP8A2 ATP9B ATXN7 ATXN7L1 AXIN2 B3GNT3 B4GALNT2 BABAM2 BACE1 BANK1 BBS9 BCAP29 BCAR3 BCAS3 BCL2L13 BCR BDP1 BFAR BHLHE40 BICD1 BMAL2 BMP8B BMPR1B BOD1L1 BORCS5 BRAF BRAT1 BRCA2 BRINP3 BTBD9 C1orf159 C1orf87 C2CD2 C2orf80 C4orf51 C7 C8orf34 CA10 CA5A CAB39L CACNA1A CACNA2D1 CACNA2D2 CACNA2D3 CACNB2 CACNB4 CADM1 CADM2 CALCRL CALD1 CAMK1D CAMK2A CAP1 CAP2 CAPZB CARMIL1 CASP8 CATSPERD CBY1 CCDC102B CCDC110 CCDC117 CCDC12 CCDC14 CCDC146 CCDC15 CCDC171 CCDC178 CCDC18 CCDC192 CCDC33 CCDC50 CCDC6 CCDC66 CCDC7 CCDC73 CCDC85C CCNY CCSAP CCSER1 CCT3 CD109 CD36 CD58 CD84 CD86 CDC42BPA CDCA2 CDH12 CDH18 CDH23 CDH7 CDH8 CDK12 CDK14 CDK15 CDK19 CDKAL1 CDKL2 CELF2 CEP104 CEP112 CEP120 CEP128 CEP43 CERS6 CES5A CFAP299 CFAP57 CFAP73 CFAP74 CFAP77 CFAP92 CGAS CHCHD4 CHCHD6 CHN2 CHODL CHP1 CHPT1 CHST11 CHST9 CIMAP2 CLASP2 CLEC16A CLIC5 CLNK CLUH CMIP CMTM8 CMYA5 CNBD1 CNGB3 CNIH3 CNKSR3 CNOT4 CNTN1 CNTN3 CNTN4 CNTN5 CNTNAP2 CNTNAP4 CNTRL COL12A1 COL19A1 COL1A2 COL22A1 COL23A1 COL24A1 COL25A1 COL28A1 COL4A1 COL5A1 COLEC12 COMMD7 COX20 CPA5 CPB1 CPEB1 CPED1 CPM CPNE4 CPXM2 CRADD CRCP CREB3L1 CREBBP CROCC2 CRPPA CRYBG1 CRYM CRYZ CSF1R CSGALNACT1 CSK CSMD1 CSMD3 CSTPP1 CTBP2 CTDSPL CTIF CTNNA2 CTNNA3 CTNNBL1 CTNND2 CTTNBP2 CUBN CWC27 CYP17A1 CYP4F11 CYP4F8 DAB1 DAB2IP DAP DAPK1 DBH DCAKD DCC DCDC1 DCDC2 DCHS2 DCK DCLK1 DCLK2 DCLRE1C DDAH1 DENND1B DENND2B DENND4B DEUP1 DGCR2 DGKB DGKD DGKI DHCR24 DHX57 DIP2C DIPK1A DLC1 DLEC1 DLG2 DLGAP1 DLGAP2 DMXL2 DNAH11 DNAH14 DNAH17 DNAH5 DNAH6 DNAH7 DNAH8 DNAH9 DNAJB6 DNAJC15 DNAJC24 DOCK1 DOCK4 DOCK5 DOCK9 DPP10 DPP6 DPY19L4 DPYD DRAM1 DRICH1 DSCAM DST DTWD2 DYNC2H1 DYNLRB1 DYRK3 EDARADD EDIL3 EEF1B2 EEIG1 EFNA5 EGLN1 EIF2B4 EIF4G2 ELAPOR1 ELF1 ELMO1 ELOF1 ELOVL2 ELP4 EMCN EMID1 EMILIN2 EML4 ENTREP2 EPB41L3 EPB41L4A EPHA10 EPHA6 EPHB1 EPHB3 EPHX1 ERBB4 ERBIN ERC1 ERC2 ERG ESR1 ESRRG ETV6 EXD1 EXOC2 EXOC4 EXOC5 EXOC6B EXT1 EXTL1 EYA1 EYA4 EYS F13A1 FAM107B FAM120A FAM124A FAM13A FAM168A FAM184A FAM234B FANCD2OS FAR2 FARS2 FARSB FAT3 FBN3 FBRSL1 FBXO5 FBXW7 FCAR FER FER1L5 FER1L6 FGD4 FGD5 FGF12 FGGY FHIT FHOD3 FKBP15 FKBP5 FLRT2 FMN2 FMNL3 FNDC1 FNDC3B FOCAD FOXJ3 FOXP1 FREM2 FRMD4A FRMD4B FSTL4 FSTL5 FUBP3 FUT9 GABBR2 GABRA5 GABRG3 GABRR1 GALM GALNS GALNT10 GALNT14 GALNT15 GALNT17 GALNT18 GALNTL5 GALNTL6 GANC GAS7 GEMIN5 GGACT GLIS1 GLRA3 GLYR1 GMDS GNAO1 GNAT3 GNG2 GNPNAT1 GNS GPATCH2 GPBP1 GPC5 GPC6 GPCPD1 GPD1L GPHN GPR158 GPR161 GPR35 GPR39 GPR4 GRB14 GRIA1 GRIA4 GRID2 GRIK1 GRIK4 GRIN2B GRIN3A GRIP1 GRM7 GRM8 GRTP1 GRXCR1 GSDMD GSTM5 GTSF1 GUCY1A2 HACE1 HAUS8 HDAC9 HDC HEATR1 HEATR5A HECTD1 HECW1 HERC3 HGF HLTF HMCN2 HMGB1 HMGCLL1 HNF1A HNF4G HNRNPC HNRNPM HNRNPR HORMAD1 HPCAL1 HPSE HPSE2 HS3ST4 HSF2BP HTR3B HUS1 IARS2 IDO2 IFT46 IGDCC4 IGFL3 IGLL5 IGSF11 IGSF3 IL11RA IL2RA IMMP2L IMPG1 IMPG2 INO80 INPP4B INPP5A INPP5B INPP5D INSYN1 IPO7 IQCE IQCH IQUB ITGB1 ITIH5 ITPR2 ITPRID2 JAZF1 JHY JMJD1C JPH2 JPH3 KANK3 KATNIP KCNH5 KCNH7 KCNIP1 KCNIP4 KCNK1 KCNMA1 KCNN3 KCNT1 KCTD16 KCTD8 KDM4C KHDRBS3 KIAA0825 KIAA1328 KIAA1671 KIAA1755 KIF6 KLC1 KLHL1 KLHL27 KLHL29 KLHL3 KLHL7 KLRD1 KSR2 L3MBTL4 LAMA1 LAMA2 LAMA3 LAMA4 LAMP5 LANCL2 LARGE1 LARP4B LCMT1 LCP1 LDB2 LDLRAD4 LETM1 LHFPL3 LHFPL6 LIFR LIN28A LINGO1 LINGO2 LMBR1 LMNTD1 LMX1A LNX2 LOXHD1 LOXL4 LPIN1 LPIN2 LPP LRMDA LRP1B LRRC40 LRRC4C LRRC69 LRRFIP1 LRRN1 LTBP1 LTBP2 LUZP2 LYPLA1 LZTFL1 MACROD1 MACROD2 MAD1L1 MAGI2 MAGI3 MAML2 MAN1A2 MAN2A1 MAP2K1 MAP3K13 MAP3K7 MAP7 MAPK10 MAPK14 MAPRE2 MARCHF1 MARCHF11 MARCHF4 MARCHF8 MARCO MARK2 MBP MCM3AP MCM8 MCTP1 MCTP2 MCUB MDFI MDGA2 ME3 MECOM MED1 MED6 MEF2C MEI1 MFN2 MGA MGAT4C MGRN1 MICAL2 MICAL3 MICU3 MIDEAS MINDY4 MIS18BP1 MITF MKX MMP16 MMP20 MOB1A MOB1B MOB3B MOBP MON2 MOXD1 MRPS28 MRPS31 MS4A1 MSI2 MSR1 MTA3 MTCL2 MTMR7 MTRF1 MTUS2 MUC19 MUSK MYCT1 MYO10 MYO16 MYO1E MYO3B MYO5A MYO7A MYO9B MYT1L NAA25 NAALADL2 NALCN NALF1 NARS1 NAV2 NBEA NBPF19 NBPF3 NCALD NCAM2 NCK2 NCKAP5 NDFIP2 NDNF NDRG2 NDST3 NDST4 NDUFA10 NECTIN1 NEDD4L NEGR1 NEK11 NELL1 NELL2 NF1 NFAM1 NFE2L2 NFE2L3 NGF NIBAN1 NIBAN2 NIPA1 NIPAL2 NKAIN2 NLGN1 NLN NLRP1 NLRP8 NME7 NMNAT2 NPAS3 NPEPPS NPLOC4 NPR2 NPY2R NRF1 NRG1 NRG3 NRP1 NRXN1 NRXN3 NSD1 NSD2 NSMCE2 NTM NTN1 NTRK1 NTRK2 NUB1 NUMA1 NUP155 NUSAP1 NWD2 NXPE1 NXPH1 OBI1 ODAD2 ODF2L OLFM1 OPCML OPRM1 OR2L13 OR51B5 ORC3 ORC5 OSTN OXR1 P3H2 P4HA1 PAK5 PALB2 PALD1 PALLD PALM2AKAP2 PAM PARD3 PARD3B PARG PARVB PATJ PBLD PCCA PCDH15 PCDH7 PCDH9 PCGF5 PCLAF PCMTD1 PCNX1 PCOLCE2 PCSK5 PDE11A PDE1A PDE1C PDE4B PDE4D PDE6A PDE6D PDGFD PDLIM5 PDZD2 PDZRN4 PERM1 PEX14 PEX5L PFKL PGCKA1 PHACTR1 PI4K2B PIAS4 PIBF1 PICALM PID1 PIEZO2 PIGG PIGN PIK3R2 PIK3R5 PKHD1 PKIA PKNOX2 PLA2G2C PLA2G4A PLA2G5 PLA2R1 PLCB1 PLCB4 PLCE1 PLCH1 PLCL1 PLCXD3 PLEK PLEKHA7 PLEKHG4B PLEKHG7 PLEKHH2 PLEKHH3 PLPBP PLXDC2 PLXNC1 POFUT1 POGZ POLE2 POPDC1 POT1 POU6F2 PPARG PPARGC1A PPFIA2 PPFIBP1 PPM1H PPME1 PPP1R13B PPP1R1C PPP2R2B PPP2R5A PPP2R5C PPP2R5E PPP3CA PRDM11 PRDM5 PRIM2 PRKCB PRKCE PRKCH PRKG1 PRKN PRLR PRMT3 PRORP PRP4K PRPSAP2 PRRC2C PRSS38 PSMA8 PSMC6 PSMD1 PSPC1 PSTPIP2 PTCH1 PTEN PTH1R PTPN2 PTPRA PTPRD PTPRE PTPRM PTPRN2 PTPRT PUM1 PUS7 PXDNL QRFPR R3HDM1 RAB18 RAB3C RAB3IP RABGAP1L RABGEF1 RABGGTB RAD51B RAI1 RALGAPA2 RAMP1 RANBP1 RANGAP1 RAP1GAP2 RAPGEF1 RAPGEF4 RAPGEF6 RARB RASGRP3 RASSF6 RBFOX1 RBFOX2 RBFOX3 RBMS3 RBPMS RC3H1 RC3H2 RCOR1 RD3 RELCH RELN RERE REV3L RFX7 RGS13 RGS17 RGS6 RGS7 RHBDD1 RHEX RHOA RHOF RHPN2 RIBC2 RIMBP2 RIMS4 RNF144B RNF169 RNF212 RNF4 RNF6 ROBO1 ROBO2 ROR1 RORB ROS1 RPGRIP1 RPGRIP1L RPH3A RPIA RPL23 RPN2 RPS3 RPS6KA2 RRAS2 RRBP1 RSF1 RSPO1 RSPO4 RSPRY1 RSRC2 RSU1 RTCB RTN1 RUNX1 RYR2 SAA1 SAMD12 SAP130 SARDH SASH1 SATB2 SBF2 SCAP SCAPER SCN11A SCN1A SCN3A SCN8A SCOC SDC2 SDC3 SDHAF3 SEC14L5 SEC63 SECISBP2L SEMA3A SEMA3C SEMA3E SEMA5A SEMA6A SEMA6D SENP7 SERPINB1 SERPINB3 SF3A1 SFXN5 SGCZ SGIP1 SGK1 SGMS1 SH3BP2 SH3GL3 SH3RF3 SH3TC2 SHANK2 SHISA9 SHROOM3 SIM2 SIRT3 SKA3 SKAP2 SKIDA1 SKIL SKP2 SLC12A1 SLC12A8 SLC14A2 SLC15A5 SLC16A7 SLC16A9 SLC19A2 SLC1A1 SLC22A23 SLC24A3 SLC25A16 SLC25A18 SLC25A37 SLC25A48 SLC2A13 SLC2A9 SLC30A3 SLC35A5 SLC35B3 SLC35F3 SLC38A12 SLC39A8 SLC3A2 SLC41A2 SLC41A3 SLC45A2 SLC45A3 SLC4A8 SLC6A20 SLC8A1 SLC9A2 SLCO1C1 SLCO3A1 SLIT2 SLIT3 SLX4IP SMAD1 SMG1 SMIM31 SMOC2 SMPD3 SMURF2 SMYD3 SNAP91 SNRNP27 SNTB1 SNTB2 SNTG1 SNTG2 SNX25 SNX3 SNX7 SOCS6 SON SORBS1 SORCS2 SOX21 SOX5 SOX6 SP100 SP140L SPACA7 SPAG16 SPATA13 SPATA2 SPATA6L SPATS2 SPECC1 SPOCK1 SPRYD4 SPTBN1 SPTBN4 SRD5A2 SSBP2 SSH1 SSH2 ST6GALNAC3 ST6GALNAC5 ST7 STARD13 STARD3NL STAU2 STIM2 STK10 STK32A STK32B STK32C STK38L STK39 STOX1 STPG2 STXBP5L STXBP6 STYK1 SUCLA2 SUGCT SUN1 SVEP1 SVIL SYCP1 SYN2 SYN3 SYNDIG1 SYPL1 SYT1 SYT17 SYT9 TAB2 TACC2 TACC3 TAF4 TAFA2 TAFA4 TAP2 TARBP1 TAX1BP1 TBC1D12 TBC1D22B TBC1D4 TBC1D5 TBC1D8 TBC1D9 TBCA TCERG1 TCERG1L TCF25 TCF7L1 TCOF1 TEKT5 TENM3 TENT2 TERB1 TEX14 TEX36 TFEC TGFBR3 THRB THSD7A THSD7B TIPIN TIRAP TJP1 TJP2 TMC5 TMEM108 TMEM132B TMEM132C TMEM132D TMEM132E TMEM141 TMEM156 TMEM163 TMEM178B TMEM201 TMEM243 TMEM260 TMEM39B TMEM68 TMIGD3 TMTC1 TNKS TNPO1 TNS1 TOP3A TP63 TP73 TPCN1 TPCN2 TPD52L2 TPH2 TPST1 TPTEP2-CSNK1E TRAF3 TRAPPC11 TRAPPC9 TRDMT1 TRERF1 TRIM33 TRIM67 TRIO TRPC6 TRPM3 TRPS1 TSGA10 TSHR TSNARE1 TSPAN10 TSPAN13 TSPO TTC39A TTC6 TTLL11 TUBA1C TUBA3C TULP4 TWSG1 TXK TXNL4A TXNRD3 TYR UACA UBE2D3 UBE2E1 UBE2L3 UBE3A UBE3D UBR5 UBTD2 UGGT1 UGGT2 UGT2B4 ULK4 UMODL1 UNC50 UNC5C UNK USP10 USP22 USP31 USP32 USP34 USP43 USP46 USP49 USP8 UST UTP20 UTRN UVSSA UXS1 VANGL1 VAV2 VAV3 VIT VMP1 VPS13B VPS8 VSTM4 VWA8 VWC2L WASF1 WBP11 WDR25 WDR27 WDR33 WDR47 WDR70 WDR75 WDR89 WDSUB1 WFS1 WIPF1 WLS WNK1 WNT7B WWTR1 XIRP2 XKR4 XPNPEP3 XXYLT1 XYLT1 YWHAG ZAN ZBTB20 ZC3H12C ZC3H4 ZC3HAV1 ZCCHC10 ZCCHC24 ZDHHC14 ZFAND3 ZFP14 ZFP41 ZFP64 ZFPM2 ZFYVE9 ZMIZ1 ZNF107 ZNF14 ZNF229 ZNF234 ZNF268 ZNF28 ZNF311 ZNF322 ZNF346 ZNF385B ZNF415 ZNF423 ZNF429 ZNF521 ZNF529 ZNF534 ZNF565 ZNF568 ZNF573 ZNF638 ZNF664-RFLNA ZNF701 ZNF713 ZNF730 ZNF831 ZNF92 ZNF93 ZNHIT3 ZSCAN21 ZSCAN5A ZSWIM4 ZSWIM5

Column: 13073_2019_656_MOESM3_ESM.xlsx-Table_S2-Unnamed_13
Genes (177): ABCB9 ADCY8 ALDH3A2 ALG5 AMN AMPH ANAPC13 APIP ASB15 ATE1 ATP5MC3 AVL9 BBOF1 BICD1 C1orf115 CAB39L CAV3 CCN6 CHST13 CISD2 COMT COX11 CPA4 CPVL CRB1 CYFIP1 CYP2A7 DAP DARS2 DCLK2 DGAT2 DGKZ DMXL2 DNAAF5 DPPA2 DSCAML1 DUSP10 DUSP22 DYNC1LI2 ELP6 ERCC1 ETFRF1 FANCM FERMT2 FHL3 FOLR1 FOXL1 FPGT FRAT1 FYRD1 GAST GBP2 GDE1 GLMP GPR12 GSDMD GSTZ1 HLA-DRB5 HNRNPLL HSF2BP HTR5A IFNGR2 ILDR1 IPO7 IRF6 JAG2 KAT2B KCNQ3 KIAA0825 KIF21A KRT2 KRT5 LUZP2 MAML2 MAN2A1 MASP2 MEF2C MGLL MICU3 MTBP MXD4 MYCL MYRFL NAE1 NBEA NBPF3 NDUFA9 NIBAN2 NME2 NPLOC4 NSFL1C NTF3 NXPE3 OR14K1 OR2K2 OR4C13 OR5K1 OR9A4 PACC1 PBK PDC PIGN PITRM1 PKHD1L1 PLA2G4B PLA2G5 PLEKHA7 POFUT3 POP1 PPARG PPP2R2B PRR4 PTK2 RAB14 RAB15 RBIS RGS20 RPL36 RPRM RPS6KA2 SAMD3 SCYL3 SDR39U1 SERPINB1 SFT2D3 SGK2 SH2D6 SIX6 SLC19A1 SLC25A16 SLC31A2 SLC6A20 SLC7A7 SLCO1B3 SLX9 SPDL1 SRCIN1 SRSF12 ST8SIA5 STEAP1 TBC1D22A TBX15 TCN1 TIMM22 TM7SF3 TMEM120B TMEM14C TMEM156 TMEM256 TNKS TNRC6C TPCN2 TPM2 TPPP TSGA10 TSPAN18 TSPAN2 TTC39C TTC8 UBE3D UGT3A2 USP53 VKORC1L1 VPS16 WDR87 WFDC2 XRRA1 YBEY ZBTB14 ZC3H14 ZCCHC24 ZFAND1 ZFPM2 ZKSCAN5 ZNF117 ZNF160 ZSWIM5

Column: 13073_2019_656_MOESM3_ESM.xlsx-Table_S3-Unnamed_5
Genes (1355): AAGAB ABCA1 ABCA6 ABCA7 ABCB5 ABCC9 ABCD2 ABI3BP ABLIM2 ABTB2 ACAD11 ACOT11 ACOX3 ACOXL ACSL3 ACSL5 ACSM3 ACTA1 ACTR3C ACVR1B ACYP1 ADAM10 ADAM28 ADAMTS12 ADAMTS3 ADAMTS7 ADAMTSL1 ADARB1 ADARB2 ADCY1 ADCY10 ADCY5 ADGB ADGRA3 ADGRB3 ADGRE3 ADGRL3 ADGRL4 ADH1C ADK AFAP1L1 AFAP1L2 AFF1 AFF4 AFG2A AGBL1 AGBL4 AGFG1 AGPAT4 AGPAT5 AHCTF1 AHI1 AJAP1 AKAP13 AKR1C3 AKR1E2 ALB ALDH1A2 ALDH1A3 ALDH1L1 ALDH2 ALDH3A2 ALG14 ALK ALOX5 ALPK2 ALPK3 AMDHD1 AMPH ANGPT1 ANK2 ANKFN1 ANKRD12 ANKRD13C ANKRD18B ANKRD27 ANKRD28 ANKRD30B ANKRD40 ANKRD46 ANKS1B ANO1 ANO3 ANO4 ANP32B ANXA11 AOPEP AP3B1 APBB1IP APBB2 APOBEC3A_B APP AQP7 ARB2A ARHGAP15 ARHGAP19 ARHGAP21 ARHGAP25 ARHGAP31 ARHGEF3 ARHGEF7 ARID5B ARL15 ARSB ASAP1 ASIC2 ASNS ASTN2 ASXL3 ATAD5 ATF7IP2 ATG7 ATP10A ATP10B ATP13A4 ATP2B2 ATP2B4 ATP5F1A ATP6V0E1 ATP8A2 ATP9B ATXN7 ATXN7L1 AXIN2 B3GNT3 B4GALNT2 BABAM2 BACE1 BANK1 BBS9 BCAP29 BCAR3 BCAS3 BCL2L13 BCR BDP1 BFAR BHLHE40 BICD1 BMAL2 BMP8B BMPR1B BOD1L1 BORCS5 BRAF BRAT1 BRCA2 BRINP3 BTBD9 C1orf159 C1orf87 C2CD2 C2orf80 C4orf51 C7 C8orf34 CA10 CA5A CAB39L CACNA1A CACNA2D1 CACNA2D2 CACNA2D3 CACNB2 CACNB4 CADM1 CADM2 CALCRL CALD1 CAMK1D CAMK2A CAP1 CAP2 CAPZB CARMIL1 CASP8 CATSPERD CBY1 CCDC102B CCDC110 CCDC117 CCDC12 CCDC14 CCDC146 CCDC15 CCDC171 CCDC178 CCDC18 CCDC192 CCDC33 CCDC50 CCDC6 CCDC66 CCDC7 CCDC73 CCDC85C CCNY CCSAP CCSER1 CCT3 CD109 CD36 CD58 CD84 CD86 CDC42BPA CDCA2 CDH12 CDH18 CDH23 CDH7 CDH8 CDK12 CDK14 CDK15 CDK19 CDKAL1 CDKL2 CELF2 CEP104 CEP112 CEP120 CEP128 CEP43 CERS6 CES5A CFAP299 CFAP57 CFAP73 CFAP74 CFAP77 CFAP92 CGAS CHCHD4 CHCHD6 CHN2 CHODL CHP1 CHPT1 CHST11 CHST9 CIMAP2 CLASP2 CLEC16A CLIC5 CLNK CLUH CMIP CMTM8 CMYA5 CNBD1 CNGB3 CNIH3 CNKSR3 CNOT4 CNTN1 CNTN3 CNTN4 CNTN5 CNTNAP2 CNTNAP4 CNTRL COL12A1 COL19A1 COL1A2 COL22A1 COL23A1 COL24A1 COL25A1 COL28A1 COL4A1 COL5A1 COLEC12 COMMD7 COX20 CPA5 CPB1 CPEB1 CPED1 CPM CPNE4 CPXM2 CRADD CRCP CREB3L1 CREBBP CROCC2 CRPPA CRYBG1 CRYM CRYZ CSF1R CSGALNACT1 CSK CSMD1 CSMD3 CSTPP1 CTBP2 CTDSPL CTIF CTNNA2 CTNNA3 CTNNBL1 CTNND2 CTTNBP2 CUBN CWC27 CYP17A1 CYP4F11 CYP4F8 DAB1 DAB2IP DAP DAPK1 DBH DCAKD DCC DCDC1 DCDC2 DCHS2 DCK DCLK1 DCLK2 DCLRE1C DDAH1 DENND1B DENND2B DENND4B DEUP1 DGCR2 DGKB DGKD DGKI DHCR24 DHX57 DIP2C DIPK1A DLC1 DLEC1 DLG2 DLGAP1 DLGAP2 DMXL2 DNAH11 DNAH14 DNAH17 DNAH5 DNAH6 DNAH7 DNAH8 DNAH9 DNAJB6 DNAJC15 DNAJC24 DOCK1 DOCK4 DOCK5 DOCK9 DPP10 DPP6 DPY19L4 DPYD DRAM1 DRICH1 DSCAM DST DTWD2 DYNC2H1 DYNLRB1 DYRK3 EDARADD EDIL3 EEF1B2 EEIG1 EFNA5 EGLN1 EIF2B4 EIF4G2 ELAPOR1 ELF1 ELMO1 ELOF1 ELOVL2 ELP4 EMCN EMID1 EMILIN2 EML4 ENTREP2 EPB41L3 EPB41L4A EPHA10 EPHA6 EPHB1 EPHB3 EPHX1 ERBB4 ERBIN ERC1 ERC2 ERG ESR1 ESRRG ETV6 EXD1 EXOC2 EXOC4 EXOC5 EXOC6B EXT1 EXTL1 EYA1 EYA4 EYS F13A1 FAM107B FAM120A FAM124A FAM13A FAM168A FAM184A FAM234B FANCD2OS FAR2 FARS2 FARSB FAT3 FBN3 FBRSL1 FBXO5 FBXW7 FCAR FER FER1L5 FER1L6 FGD4 FGD5 FGF12 FGGY FHIT FHOD3 FKBP15 FKBP5 FLRT2 FMN2 FMNL3 FNDC1 FNDC3B FOCAD FOXJ3 FOXP1 FREM2 FRMD4A FRMD4B FSTL4 FSTL5 FUBP3 FUT9 GABBR2 GABRA5 GABRG3 GABRR1 GALM GALNS GALNT10 GALNT14 GALNT15 GALNT17 GALNT18 GALNTL5 GALNTL6 GANC GAS7 GEMIN5 GGACT GLIS1 GLRA3 GLYR1 GMDS GNAO1 GNAT3 GNG2 GNPNAT1 GNS GPATCH2 GPBP1 GPC5 GPC6 GPCPD1 GPD1L GPHN GPR158 GPR161 GPR35 GPR39 GPR4 GRB14 GRIA1 GRIA4 GRID2 GRIK1 GRIK4 GRIN2B GRIN3A GRIP1 GRM7 GRM8 GRTP1 GRXCR1 GSDMD GSTM5 GTSF1 GUCY1A2 HACE1 HAUS8 HDAC9 HDC HEATR1 HEATR5A HECTD1 HECW1 HERC3 HGF HLTF HMCN2 HMGB1 HMGCLL1 HNF1A HNF4G HNRNPC HNRNPM HNRNPR HORMAD1 HPCAL1 HPSE HPSE2 HS3ST4 HSF2BP HTR3B HUS1 IARS2 IDO2 IFT46 IGDCC4 IGFL3 IGLL5 IGSF11 IGSF3 IL11RA IL2RA IMMP2L IMPG1 IMPG2 INO80 INPP4B INPP5A INPP5B INPP5D INSYN1 IPO7 IQCE IQCH IQUB ITGB1 ITIH5 ITPR2 ITPRID2 JAZF1 JHY JMJD1C JPH2 JPH3 KANK3 KATNIP KCNH5 KCNH7 KCNIP1 KCNIP4 KCNK1 KCNMA1 KCNN3 KCNT1 KCTD16 KCTD8 KDM4C KHDRBS3 KIAA0825 KIAA1328 KIAA1671 KIAA1755 KIF6 KLC1 KLHL1 KLHL27 KLHL29 KLHL3 KLHL7 KLRD1 KSR2 L3MBTL4 LAMA1 LAMA2 LAMA3 LAMA4 LAMP5 LANCL2 LARGE1 LARP4B LCMT1 LCP1 LDB2 LDLRAD4 LETM1 LHFPL3 LHFPL6 LIFR LIN28A LINGO1 LINGO2 LMBR1 LMNTD1 LMX1A LNX2 LOXHD1 LOXL4 LPIN1 LPIN2 LPP LRMDA LRP1B LRRC40 LRRC4C LRRC69 LRRFIP1 LRRN1 LTBP1 LTBP2 LUZP2 LYPLA1 LZTFL1 MACROD1 MACROD2 MAD1L1 MAGI2 MAGI3 MAML2 MAN1A2 MAN2A1 MAP2K1 MAP3K13 MAP3K7 MAP7 MAPK10 MAPK14 MAPRE2 MARCHF1 MARCHF11 MARCHF4 MARCHF8 MARCO MARK2 MBP MCM3AP MCM8 MCTP1 MCTP2 MCUB MDFI MDGA2 ME3 MECOM MED1 MED6 MEF2C MEI1 MFN2 MGA MGAT4C MGRN1 MICAL2 MICAL3 MICU3 MIDEAS MINDY4 MIS18BP1 MITF MKX MMP16 MMP20 MOB1A MOB1B MOB3B MOBP MON2 MOXD1 MRPS28 MRPS31 MS4A1 MSI2 MSR1 MTA3 MTCL2 MTMR7 MTRF1 MTUS2 MUC19 MUSK MYCT1 MYO10 MYO16 MYO1E MYO3B MYO5A MYO7A MYO9B MYT1L NAA25 NAALADL2 NALCN NALF1 NARS1 NAV2 NBEA NBPF19 NBPF3 NCALD NCAM2 NCK2 NCKAP5 NDFIP2 NDNF NDRG2 NDST3 NDST4 NDUFA10 NECTIN1 NEDD4L NEGR1 NEK11 NELL1 NELL2 NF1 NFAM1 NFE2L2 NFE2L3 NGF NIBAN1 NIBAN2 NIPA1 NIPAL2 NKAIN2 NLGN1 NLN NLRP1 NLRP8 NME7 NMNAT2 NPAS3 NPEPPS NPLOC4 NPR2 NPY2R NRF1 NRG1 NRG3 NRP1 NRXN1 NRXN3 NSD1 NSD2 NSMCE2 NTM NTN1 NTRK1 NTRK2 NUB1 NUMA1 NUP155 NUSAP1 NWD2 NXPE1 NXPH1 OBI1 ODAD2 ODF2L OLFM1 OPCML OPRM1 OR2L13 OR51B5 ORC3 ORC5 OSTN OXR1 P3H2 P4HA1 PAK5 PALB2 PALD1 PALLD PALM2AKAP2 PAM PARD3 PARD3B PARG PARVB PATJ PBLD PCCA PCDH15 PCDH7 PCDH9 PCGF5 PCLAF PCMTD1 PCNX1 PCOLCE2 PCSK5 PDE11A PDE1A PDE1C PDE4B PDE4D PDE6A PDE6D PDGFD PDLIM5 PDZD2 PDZRN4 PERM1 PEX14 PEX5L PFKL PGCKA1 PHACTR1 PI4K2B PIAS4 PIBF1 PICALM PID1 PIEZO2 PIGG PIGN PIK3R2 PIK3R5 PKHD1 PKIA PKNOX2 PLA2G2C PLA2G4A PLA2G5 PLA2R1 PLCB1 PLCB4 PLCE1 PLCH1 PLCL1 PLCXD3 PLEK PLEKHA7 PLEKHG4B PLEKHG7 PLEKHH2 PLEKHH3 PLPBP PLXDC2 PLXNC1 POFUT1 POGZ POLE2 POPDC1 POT1 POU6F2 PPARG PPARGC1A PPFIA2 PPFIBP1 PPM1H PPME1 PPP1R13B PPP1R1C PPP2R2B PPP2R5A PPP2R5C PPP2R5E PPP3CA PRDM11 PRDM5 PRIM2 PRKCB PRKCE PRKCH PRKG1 PRKN PRLR PRMT3 PRORP PRP4K PRPSAP2 PRRC2C PRSS38 PSMA8 PSMC6 PSMD1 PSPC1 PSTPIP2 PTCH1 PTEN PTH1R PTPN2 PTPRA PTPRD PTPRE PTPRM PTPRN2 PTPRT PUM1 PUS7 PXDNL QRFPR R3HDM1 RAB18 RAB3C RAB3IP RABGAP1L RABGEF1 RABGGTB RAD51B RAI1 RALGAPA2 RAMP1 RANBP1 RANGAP1 RAP1GAP2 RAPGEF1 RAPGEF4 RAPGEF6 RARB RASGRP3 RASSF6 RBFOX1 RBFOX2 RBFOX3 RBMS3 RBPMS RC3H1 RC3H2 RCOR1 RD3 RELCH RELN RERE REV3L RFX7 RGS13 RGS17 RGS6 RGS7 RHBDD1 RHEX RHOA RHOF RHPN2 RIBC2 RIMBP2 RIMS4 RNF144B RNF169 RNF212 RNF4 RNF6 ROBO1 ROBO2 ROR1 RORB ROS1 RPGRIP1 RPGRIP1L RPH3A RPIA RPL23 RPN2 RPS3 RPS6KA2 RRAS2 RRBP1 RSF1 RSPO1 RSPO4 RSPRY1 RSRC2 RSU1 RTCB RTN1 RUNX1 RYR2 SAA1 SAMD12 SAP130 SARDH SASH1 SATB2 SBF2 SCAP SCAPER SCN11A SCN1A SCN3A SCN8A SCOC SDC2 SDC3 SDHAF3 SEC14L5 SEC63 SECISBP2L SEMA3A SEMA3C SEMA3E SEMA5A SEMA6A SEMA6D SENP7 SERPINB1 SERPINB3 SF3A1 SFXN5 SGCZ SGIP1 SGK1 SGMS1 SH3BP2 SH3GL3 SH3RF3 SH3TC2 SHANK2 SHISA9 SHROOM3 SIM2 SIRT3 SKA3 SKAP2 SKIDA1 SKIL SKP2 SLC12A1 SLC12A8 SLC14A2 SLC15A5 SLC16A7 SLC16A9 SLC19A2 SLC1A1 SLC22A23 SLC24A3 SLC25A16 SLC25A18 SLC25A37 SLC25A48 SLC2A13 SLC2A9 SLC30A3 SLC35A5 SLC35B3 SLC35F3 SLC38A12 SLC39A8 SLC3A2 SLC41A2 SLC41A3 SLC45A2 SLC45A3 SLC4A8 SLC6A20 SLC8A1 SLC9A2 SLCO1C1 SLCO3A1 SLIT2 SLIT3 SLX4IP SMAD1 SMG1 SMIM31 SMOC2 SMPD3 SMURF2 SMYD3 SNAP91 SNRNP27 SNTB1 SNTB2 SNTG1 SNTG2 SNX25 SNX3 SNX7 SOCS6 SON SORBS1 SORCS2 SOX21 SOX5 SOX6 SP100 SP140L SPACA7 SPAG16 SPATA13 SPATA2 SPATA6L SPATS2 SPECC1 SPOCK1 SPRYD4 SPTBN1 SPTBN4 SRD5A2 SSBP2 SSH1 SSH2 ST6GALNAC3 ST6GALNAC5 ST7 STARD13 STARD3NL STAU2 STIM2 STK10 STK32A STK32B STK32C STK38L STK39 STOX1 STPG2 STXBP5L STXBP6 STYK1 SUCLA2 SUGCT SUN1 SVEP1 SVIL SYCP1 SYN2 SYN3 SYNDIG1 SYPL1 SYT1 SYT17 SYT9 TAB2 TACC2 TACC3 TAF4 TAFA2 TAFA4 TAP2 TARBP1 TAX1BP1 TBC1D12 TBC1D22B TBC1D4 TBC1D5 TBC1D8 TBC1D9 TBCA TCERG1 TCERG1L TCF25 TCF7L1 TCOF1 TEKT5 TENM3 TENT2 TERB1 TEX14 TEX36 TFEC TGFBR3 THRB THSD7A THSD7B TIPIN TIRAP TJP1 TJP2 TMC5 TMEM108 TMEM132B TMEM132C TMEM132D TMEM132E TMEM141 TMEM156 TMEM163 TMEM178B TMEM201 TMEM243 TMEM260 TMEM39B TMEM68 TMIGD3 TMTC1 TNKS TNPO1 TNS1 TOP3A TP63 TP73 TPCN1 TPCN2 TPD52L2 TPH2 TPST1 TPTEP2-CSNK1E TRAF3 TRAPPC11 TRAPPC9 TRDMT1 TRERF1 TRIM33 TRIM67 TRIO TRPC6 TRPM3 TRPS1 TSGA10 TSHR TSNARE1 TSPAN10 TSPAN13 TSPO TTC39A TTC6 TTLL11 TUBA1C TUBA3C TULP4 TWSG1 TXK TXNL4A TXNRD3 TYR UACA UBE2D3 UBE2E1 UBE2L3 UBE3A UBE3D UBR5 UBTD2 UGGT1 UGGT2 UGT2B4 ULK4 UMODL1 UNC50 UNC5C UNK USP10 USP22 USP31 USP32 USP34 USP43 USP46 USP49 USP8 UST UTP20 UTRN UVSSA UXS1 VANGL1 VAV2 VAV3 VIT VMP1 VPS13B VPS8 VSTM4 VWA8 VWC2L WASF1 WBP11 WDR25 WDR27 WDR33 WDR47 WDR70 WDR75 WDR89 WDSUB1 WFS1 WIPF1 WLS WNK1 WNT7B WWTR1 XIRP2 XKR4 XPNPEP3 XXYLT1 XYLT1 YWHAG ZAN ZBTB20 ZC3H12C ZC3H4 ZC3HAV1 ZCCHC10 ZCCHC24 ZDHHC14 ZFAND3 ZFP14 ZFP41 ZFP64 ZFPM2 ZFYVE9 ZMIZ1 ZNF107 ZNF14 ZNF229 ZNF234 ZNF268 ZNF28 ZNF311 ZNF322 ZNF346 ZNF366 ZNF385B ZNF415 ZNF423 ZNF429 ZNF521 ZNF529 ZNF534 ZNF565 ZNF568 ZNF573 ZNF638 ZNF664-RFLNA ZNF701 ZNF713 ZNF730 ZNF831 ZNF92 ZNF93 ZNHIT3 ZSCAN21 ZSCAN5A ZSWIM4 ZSWIM5
